Paper: PMC10666452
Gene lists read by software from the paper's tables and supplementary files (Rummagene). Names were converted to human gene symbols, whatever the organism studied; row order is not kept.

Column: 13045_2023_1513_MOESM1_ESM.xlsx-Table_S6-Supplementary_Table_6_Intersection_genes_of_multiple_sequencing_results
Caption: To identify potent TET**1**  Additional file 1. Supplementary tables
Genes (682): ATIC, DUSP2, SPRY1, SYNCRIP, CHRNA3, TMEM255B, KDM1B, DEXI, EVA1C, MYPOP, WDR75, FYB1, LIF, TEF, MED12, FTCDNL1, TCEAL4, FAM169A, BEND4, R3HDM1, RASGRP1, PFDN6, TOP1, SDHAF3, FAM81A, SRP72, CD1D, MXRA8, KLHL18, AMER1, DPM3, GXYLT2, HOXA2, MRPL24, ZNF8, SERPINB2, DHX33, ATP7B, DLAT, PUM3, TXNDC5, MRPL33, ADISSP, NUP160, NOMO3, PTGER4, ANAPC1, AP3D1, NOP14, NOP9, RRS1, EXOSC5, ASIC1, PRKX, MANF, JPH1, TTYH2, ZMAT3, SEMA3G, URB1, SLC25A37, FAT1, YLPM1, PWP2, NOP10, PIN4, SLC39A10, LIG4, GTF3A, CELSR2, IFFO2, CCDC86, EBNA1BP2, RAB11FIP1, ZNF488, IPO5, NDUFS6, DDI2, POLR1E, RHPN2, RPL36AL, TSHR, MAP3K21, RPS26, SPN, IL17RD, BPTF, HOXA7, RASL10B, PTTG1, TFB2M, TNRC6A, CD4, DDX18, GAR1, SLA, HIVEP3, TASOR2, CPNE7, YBX1, PCBP1, MAPKAPK3, WDR12, PGAM5, CAMKMT, SH2D5, PTPRF, CFAP97, RPS29, PM20D2, RCC1, SELENOW, TET1, TTF2, PDCD11, ATP8A1, EEF1AKMT4, SLC27A5, DNTT, FEM1A, HNRNPC, NOL6, PDSS1, PFAS, NPM3, SRM, ZNF749, TM7SF3, RNF169, GPLD1, DCLK3, DIMT1, SEPTIN3, EFEMP1, NPM1, RPL35A, COA7, MAML1, POLD2, CELF1, SLC29A1, TDG, HNRNPK, IMP4, CFAP157, TCF12, LYPLA1, EIF4G3, SEH1L, KIF9, MSI2, SERBP1, POU3F2, GPR63, NME1, SPRED2, IFITM3, MN1, TSPAN31, TCERG1, ITGA4, HK2, CCR8, RPL24, UNC5B, RANBP1, CDR2, TRIM14, OTUD4, RORB, ZNF595, IFRD2, MRTO4, AFMID, NOM1, KREMEN1, SLC6A19, TTC28, NDST3, CAMKV, KCNH4, DHX15, TAF4, RPS23, ITPR2, KLHL11, HAS3, CNTF, SATB1, ZNF521, OST4, MATK, NHP2, BCL7A, LSS, H1-0, CYP27B1, CCT6A, DCAF1, RSL1D1, PPP1R14B, GNL3, ADCY1, MYC, FRMD4B, TEAD4, KIF5A, RPS25, RAG1, UHRF1, HNRNPA3, CENPA, RPS27, ENDOD1, NOLC1, TRAP1, SLC7A6, FBXW10B, USP24, DNAAF5, ZNF664, NTPCR, UBB, RHEX, PAK1IP1, JCAD, CRACR2A, ALDH1B1, GRK3, DBI, PBX2, DAB2, HNRNPUL2, DDN, TWNK, ACLY, PAICS, GFUS, RAB38, TEKTIP1, RCL1, UTP20, CNOT1, COX17, KIT, SNRPG, MNX1, TCF7, TERT, DDX46, YWHAE, PMM2, SMKR1, TMTC2, IFTAP, UQCC6, NDUFA1, DFFB, BDP1, NKX3-1, DIXDC1, ADAT2, PTPN14, VCF2, TSPYL5, ATP5MC2, POLR2F, CMSS1, NEU3, ZNF778, PRKCH, TSR1, SRCAP, SINHCAF, MTSS2, RPUSD2, CHAC2, CCNE1, RAG2, POLA1, HNRNPDL, HEG1, FMNL2, METTL16, UTP14A, ETS1, ACACA, ZNF256, FASN, KRI1, GALNT18, ZNF891, GATAD2A, TOX, PRKAR2B, NDUFA3, MYBBP1A, NCR3LG1, MARS2, HGH1, SYK, FKBP1A, SPRY2, TUB, LRRFIP1, CD1E, PRKCE, MCM7, ARID5B, C8orf33, BOLA2B, PEBP1, DKC1, SOBP, MEX3A, EIF2B2, ISG20L2, ATP5ME, SERPINB9, USP36, EIF3CL, RUNX3, POLR3G, ZBTB9, CLUH, PPA1, SMAD6, ATXN1L, CCND1, CRACD, FHIP1A, PAG1, POLR2L, RPL27, PTPN2, XPNPEP2, E2F7, MIDEAS, KAT6B, FAM162A, CNFN, ANKRD52, FOCAD, SLIRP, MRPL17, DIRAS2, APRT, BAHCC1, NEK6, H2BC13, TEX2, ETS2, AFF3, EPHB2, RRP15, PER3, PIP4K2B, CIMIP2C, MTHFD1, RPL36, TUBGCP4, SLAIN1, RRP1B, IKZF1, CEP70, TRIM52, NME4, FKBP4, PPAT, EPN2, IMMP1L, TMED3, NT5E, ZNF169, B4GALT2, GNL3L, KANK4, ABLIM1, NFATC3, SPTBN1, MED12L, RAB3A, ZBTB16, MINAR1, TBC1D14, SNAP23, SYDE2, CANX, HEATR1, KBTBD11, NOMO2, RAP1GAP, MAGOH, PSMG4, NOP16, TOMM7, SOCS7, SLC5A6, FAM78B, RPL35, DAAM2, DNAJC11, FTSJ1, GLB1L2, GPR183, MRPL3, EVPL, SVOPL, CEP170, PRG4, ACIN1, C1QBP, FKBP11, TNPO2, EIF5AL1, GPD1L, RNASEH1, ZNF423, AK2, PALD1, LAMTOR2, MRPL36, LSM14A, HOXC4, NSD1, DPH2, KIRREL1, URB2, UBE2E2, SLC25A15, ZFP36L2, PDCD5, TPO, NTRK3, EPB41L4B, TTLL12, GART, MSANTD2, POLR2H, ZNF100, ALDH1A2, COPRS, USP7, WDR43, LSM6, PREX2, NANP, SLC40A1, UNG, SYT7, NEURL1B, POLR1G, LRP2, RPL38, GPATCH8, REL, SPIRE1, ZNF618, TRIB2, P2RY11, GRPEL1, ATP9A, AEN, PPRC1, TSLIG3A, PALM2AKAP2, C9, ME2, NOPCHAP1, NSUN2, CTDSP1, COX7C, BMP2K, NREP, TRIP13, BYSL, VDAC1, PCDH9, BEX1, LYAR, FKBP7, LAMP3, NUCLEOLIN, CGN, BOP1, RGMA, PER2, C17orf67, HYOU1, PUS7, POLR1C, KIF3B, ZNF134, HSPA8, PRPF8, ADGRA3, POU2F1, COPZ2, RPF2, AEBP1, SIPA1L2, IGLL1, RPL41, ARHGAP29, DDX21, FARSA, OGN, LRP6, CAD, ABTB3, DOP1B, FBRSL1, DDX3X, NDUFB1, TMEM52, ZC3H7B, HNRNPD, TMEM74, NFIX, EIF3A, CDON, SELP, MGLL, F5, KNSTRN, APBB1IP, ATP5MK, KLF16, AVIL, NDUFB4, NDUFAF3, ROMO1, LRRC28, DTD2, SACS, SLC25A23, NAF1, SPEN, AFF2, GPATCH4, SCFD2, HSD17B8, WDR3, POLR1A, NMT2, SLC1A3, DHRS11, EEF2K, TRAM2, NDUFAF8, ZNRF3, SYT13, SURF2, USP34, SUSD5, PFDN2, FAM241A, PDIA5, COBL, HSD11B2, ADAM11, HIGD1B, NDUFAF2, BOLA3, PPID, PLCH1, PPM1E, FARP2, FGFRL1, SOX11, PPARGC1B, ST6GAL1, KCNN1, WWC1, KAZN, ATP5MC3, MICAL3, PXYLP1, ASPNAT, MDN1, ERGIC1, TFDP1, TNRC6C, CGNL1, DDX10, RPL39, NHERF2, CHI3L2, GUCY1A1, SCD, CPB2, COPS9, PTMA, NDUFB10, KMT2D, ZDHHC8, MRPL50, PTPRK, AVPR2, IMPDH2, TRIM65, MICAL2, AKAP1, TAF15, MRPL20, CD226, LPCAT1, PUDP, SMARCC1, VASH2, NDUFB3, TAL1, ELK1, FA2H, NFIA, CTXN1, UBE2G2, B4GALT5, CHN1, CDH4, E2F5, DICER1, ZNF689, HLF, POLR1B, HSPA5, PRRC2C, ZNF614, SLC49A3, GPX1, GARNL3, PDIA6, SDF2L1, SHPRH, PNPT1, NR6A1, PRPF38B, IGSF9, DUSP9, CTSK, TXLNG, ICE1, DHX37, MTCL1, GEMIN5, TIMM8B, LSAMP, WDR4, SOWAHA, LETM1, ATP5IF1, NAA10, CD1A, PABPC4, IRS1, CAMKK2, OXCT1, FBXO41, VARS1, EEF2KMT, RAPGEF5, ALDH18A1, ENPEP, IRAG1, MED1, PPM1H, RASA3, PLD6, SHQ1, DUSP7, PRMT5, LGALSL, FAM131C, TSPOAP1, RPIA, DLL3, KSR2, SFXN2, TAF4B, RPL37, IPO7, KCNA6

Column: 13045_2023_1513_MOESM1_ESM.xlsx-Table_S6-Unnamed_1
Caption: To identify potent TET**1**  Additional file 1. Supplementary tables
Genes (2024): LHFPL6, ZBTB10, TARS3, ACOT7, SLCO3A1, HS6ST1, NOX3, THSD7B, SPATS1, UGGT1, FIG4, CXCR4, TPP2, DYNC1LI2, KIAA1217, CFAP210, EPHA5, BICD1, C6, PDCD5, PRIMA1, SYF2, KHDRBS2, NYAP1, CDK14, PPP2R3A, ALPG, SH3RF2, YBX3, PRR20E, TTBK2, KLHL27, SYNJ1, GAP43, CEP95, CRACD, LDLRAD3, CHMP1A, INPP4B, VAV2, SH2D4A, DISC1, FSTL5, RAPGEF2, RPRM, CRTAM, ATF1, TRERF1, IGSF3, TBCC, TNK1, PDE4B, TP53BP1, ANP32B, C11orf87, DNAH12, TIAM2, TIAM1, C8orf34, MYC, SEC63, PSG9, IL12A, SIGLEC15, PAGR1, UBP1, C1QTNF9B, C1orf94, MRPS23, NCAM1, NFAT5, ITGAM, CUBN, CCR4, PCLO, C22orf42, IQGAP1, ZC3H15, BNIP3, PCF11, TMT1A, H6PD, ZNF232, TRIM9, OGFRL1, SPIN1, ACBD6, ZNF446, EIF3M, CST7, DAB2IP, SH2B2, PANK3, C9orf72, DIS3, LRRTM1, CRHBP, PPP6R3, YIPF2, FBXO15, GAS7, TLE6, FAM13A, CLIP1, POLM, COL20A1, CNOT1, TNFSF11, PDCD6IP, SFTPD, KIAA0040, RORA, APC2, KLF5, OTUD4, COPG2, ALOX5, CRY1, UGT2B7, FZR1, METTL16, KCND3, NACA2, CLINT1, SNX9, ULK4, NIPA1, ZNF93, TACC1, PRKAG2, ZBED11, FER, CACNB1, CHRM2, COPS8, CTU1, RPS23, H2AC19, CACNG5, MADD, RPS6KA5, CCDC90B, HEMK2, CEBPA, FAM240A, DEFB127, CEP152, TGFBR1, TRIM67, SHANK2, ZFHX4, EYA1, AFF3, ATF2, NTN4, KIAA1549, METTL2B, LARP1B, TSLP, TCFL5, AMBRA1, SOX2, METTL5, MPHOSPH10, INTU, FHIT, TSPAN15, GSN, SDHAF3, GABRA5, BACH2, MIA3, INTS15, GALNTL6, ST3GAL4, MMUT, ZBTB24, ODF4, EPRS1, CYSLTR2, ANKS1B, LRRC58, MYRIP, IL7, SLA, KRTAP11-1, ADGRL3, MED18, CES5A, LINGO1, CHD6, TEX29, PPM1A, KIF20B, PTPN3, MMP9, ZMYM1, CNTN6, CYP27C1, ARHGAP25, RFX8, ZNF568, MKI67, DLX2, TRAPPC12, TPTE2, CDK5RAP2, PUM2, SETD5, CEP120, CACHD1, PCSK5, PDGFC, RND3, POTEA, PLK4, ID2, DCAF10, PTPN21, TUT4, EEIG1, MTARC2, KLHL29, RAET1E, MCTS2, C6orf58, RHBDF2, LYZL2, NXPH1, RTP5, NPAS2, ATP6V1H, FREM2, ALG10B, PPT1, STEAP3, GRAMD2B, MARCHF1, ANXA10, CXCL13, ODC1, ITGB1, NCEH1, NAPSA, PRKD1, ZBTB34, MYO16, PRR5L, ZPLD1, SYNDIG1, SRGAP2, ZNF721, DNAJC28, HPS1, SHTN1, ATP5F1E, CTNNA3, ARL8A, EDIL3, WWP1, SEMA6A, ZNHIT6, LAPTM4B, JAM3, NFYA, TMEM209, HERC1, TNFRSF11B, SYNE2, PHF21A, C4orf33, SCLT1, GRM3, SEC22A, HSPB6, VIPR1, FNDC1, IRAK1BP1, CCDC186, CLSTN1, CPNE5, MYO3A, FAF2, GARIN6, ITGA1, ZNF709, RBL2, HRAS, AGRN, KDM8, POFUT3, EXOC2, TTLL12, NIFK, SMLR1, ARAP2, DIPK1A, C1orf216, RNF213, SIL1, TCF12, ATG10, KCNB2, CHODL, C16orf95, DCC, HORMAD2, CRIP2, LRRTM3, GTF2A1, KCNU1, MYCBP2, IL10RA, DUSP14, ANKRD40, DNMT1, EML6, SIGIRR, PPP1R9B, ASZ1, VIP, TUSC3, OLR1, ADGRE1, GRAMD1A, CSNK2A2, ARHGAP22, CHMP3, GPHB5, PLXNA2, GAK, VAPB, MKRN1, PPIB, CENPU, VAX2, OTOF, ZCWPW1, MAP3K9, ZER1, LPAR1, PLEKHG7, EOMES, TEAD4, TSTD3P, GMDS, KCNMB3, NFKB1, REEP3, DEPDC1B, NRBP2, ARAP3, CFI, OR4E2, TPH2, SLC26A8, LIPK, USP36, SLC25A37, ITGB2, ZNF266, EIF3A, LMO2, MINK1, DONSON, MRPL58, ZNF484, NSD2, HIGD1B, OR10A3, ZNF823, HAUS1, URI1, SMC2, VWA3A, H2AZ2, MDGA2, RAG2, PLCH2, GABRB3, ADAM23, TNFAIP3, ARPP21, SUSD1, UXS1, COQ8A, AKR1B1, ACAN, FIGN, PLXND1, TRIM47, PLCB2, ITM2B, BMPER, RAB5IF, PREX1, PATJ, MYO1H, PRDX3, EVL, SLC12A2, PRR16, NTF3, FSIP1, TMEM116, ZNF653, MAFB, SMG9, RIT2, RARB, GPHN, PRR20D, FASTKD4, RBBP8, ARHGAP28, TMEM18, PLCL1, ECSCR, KIF21B, PIEZO1, LPP, BMP2, CDH17, GCSH, BLTP3A, TYW5, CCDC185, ELAVL4, CUX2, ITPKC, CACNA1A, GPAA1, VPS53, PLEKHA7, SLC35F5, MTERF1, PSMB1, YWHAZ, RALGAPA2, TMCO5A, CFAP44, ROBO2, CTCF, RAB23, PKHD1, CD53, CLDN1, BRD9, UNC79, SCGB3A1, RORB, ABCC4, POC5, HEXB, CSMD1, PPFIA4, ATP6V1C1, STPG2, C14orf39, CPB2, ZNF763, SLC9C2, RPL38, SLC22A12, GSTP1, CMTM3, KCNC4, PDCD1LG2, ARHGAP10, SEMA5B, PDE4A, ADAMTSL3, CHD7, METAP1D, PSD3, KCTD8, LARP1, STIM2, KIZ, PALS2, SNRPE, TPR, ST14, GPC1, AMD1, C19orf18, CYP51A1, MKS1, ADORA2B, HECTD4, ANKRD13C, ARHGAP35, TSEN2, BARHL2, MPPE1, TNNT2, GALNT13, KCNQ5, C1S, MLX, MYH11, ZFP91, RAI14, COL27A1, NDN, SPMIP7, DHRS4, BDP1, TRIM54, ARID5B, FAXDC2, FANCF, ZNF92, AAK1, NCOR1, TRIM42, ITGAV, FBXW11, CCNH, ADGRL4, FBXW12, PLA2R1, SNTG1, DGCR2, SEPTIN10, SOD2, ARID3B, SS18, COX7B2, GABRP, DEDD2, B4GALNT2, UPF2, PCBP3, FLYWCH2, GPR149, VAT1L, ZC3H7A, BRAF, SPMIP5, EEA1, A4GALT, NKX6-3, GABRB1, TMED7, ERICH3, TENT5C, KLF6, CRYBA1, SNRPA1, RAC2, SCGB2B2, ACTL7B, GRIA4, BTBD1, TRIM43, ABCA10, RSPO2, ARL4C, POGLUT2, MAML2, METTL8, TMEM270, LRRC8D, TDRD6, BCAS3, C12orf71, KIAA2012, NXPE1, HSP90AA1, RHOU, EGFLAM, ONECUT1, PGAP4, BAALC, TCTA, RFPL2, PHF13, MCF2L, HECTD2, SBNO1, FCRL2, SORCS1, NEIL3, HES6, RB1CC1, CNTN1, HINT3, SYN3, SLITRK3, SYT4, NHSL3, COL11A1, ARSG, USP49, PSMB3, SYT10, OLIG3, TMEM63B, RFWD3, ZNF17, SLC71A1, MINPP1, CXCL12, PRDM13, NR2F2, TRPC6, CCDC15, C6orf89, CLNK, MOGAT2, SEL1L, FGF23, ERI1, ERCC6L2, ACP6, ARRDC3, CEP128, TBC1D1, METRNL, RNF168, SDF2L1, TMEM131L, ADH1C, PTGS1, MYLK, ZDHHC14, LRRC3, TNPO3, CCDC171, NDUFV3, CXCR5, PRELID2, IFRD1, ERMAP, CAMTA1, LRRC20, CARD11, CORO1C, SLC39A10, SLC38A4, IGDCC4, GOLGA5, NDUFS4, PLXNA1, ZNF875, SMU1, ANHX, RESF1, CRISPLD1, DDX18, TNNT1, WDR4, NEK1, CCDC80, TMEM232, RXYLT1, MTUS1, BNC2, FCHO2, BAG4, FNDC3A, DNPEP, EFNA5, CBFB, KDM5B, TFDP2, C10orf120, OS9, MSX1, KIAA0513, SLU7, TBX2, CD226, RGS12, ITGB1BP1, ANAPC11, SPOCK1, TRAPPC9, NDST4, HAPLN1, TPK1, MED26, NLGN1, ARHGEF26, ATF3, COMT, CD83, ANO6, TTC33, IGSF9B, PRR23B, FBN1, CTXN3, DAP3, NRG1, TRIO, TBC1D5, TIA1, SDR9C7, ZNF12, SLC30A8, JMJD1C, SEC14L1, KCTD1, TRMT6, FOXP1, KHDRBS1, FBXL7, MUC4, ZNF730, RNF19A, PPIH, SRPK2, PDE3A, ROR1, RPA1, DMRT2, WDFY1, MICOS13, CBL, CALN1, FAT3, ANAPC1, KIF5A, RYBP, DENND2B, HEPACAM2, SIRAL2, RAB11FIP5, MMP2, NHSL1, ZNRF4, XRCC4, POU1F1, PDP2, DTNBP1, HDGFL2, UQCC1, N4BP1, MVB12B, C1orf50, CENPT, MARCHF11, CECR2, OR52E4, DOT1L, ARB2A, HNRNPL, PLXDC2, PRRC1, FAM20C, URB2, TUSC1, CHMP4B, GEMIN2, SLC36A4, RNF220, TLK2, RNF144A, NXPE3, MRAP2, TANC1, AVPR1A, RBM42, SKI, IGFL4, COL8A1, PTPRU, GABRG3, VAV1, PBX3, PTCH2, ADAM32, CLEC19A, EIF3B, CAND1, FBN2, DIAPH3, TSSC4, FOS, LEPR, PDGFA, LYPD3, RNASE11, TMEM95, DMTN, FGF10, PAPSS2, CASQ2, ATPAF1, C3orf70, R3HDML, GCFC2, SCAND1, FAM241A, NBPF6, NCKAP5, FOXN3, ROBO1, GTF3C5, PTTG1, FAT1, DPP10, IRAG1, FLRT2, TTC29, NIPA2, PELI1, SHROOM1, FAT4, LONP1, SIRPG, AGBL4, NUAK1, GP2, BCKDHB, FOXC1, WFDC9, ABI1, RAP1B, EPHA4, ADAM19, ADAMTS9, HNRNPA3, COL12A1, NRP2, PPP1R2, C8orf89, SPSB2, KIF2A, BBX, BCL11B, HSF2, MCTP2, MAT2B, IL5, FOXN4, SLC1A3, ARL5B, SERTAD3, SAP130, EIF4EBP1, RAP1A, RPEL1, TANC2, CSAD, HNRNPU, GRK7, HECW2, SARM1, NME7, RBPMS, LRRC4C, PRKCA, MXI1, POU2AF2, ZPBP, RPS6KC1, MCM2, COG3, PTP4A1, TMEM14B, TTC7B, MIER3, LITAF, NPM2, TMEM144, ITPKB, RABGAP1L, M1AP, CMYA5, TENM2, FRMD5, SLC12A6, NRXN3, TMEM217, ARID4A, UGT1A3, RXFP2, ANKRD37, CUL3, CENPE, NPM1, ASL, PTCHD4, PRR36, UPF3A, FOXB1, TRAF3, CNGB3, WDR45B, CLTB, TLNRD1, CCNE1, TSPAN18, RERE, PLPP1, LRMDA, NR5A2, COL2A1, EIF3E, CCDC125, RALBP1, SLC20A1, MACROD1, DSCAML1, SHISA9, CRKL, CMIP, COL6A5, LYPD6, CLSTN2, LRFN5, MRPL39, ALKBH4, PUM3, GSDMC, RAET1L, TEP1, SCN8A, PPP6R2, LMAN2L, TMEM120B, TMED8, EIF2B2, KDM6B, PLAG1, HGSNAT, PKIA, KCTD15, FTH1, GLIS3, NOAZFP, YTHDF1, TNP1, RTTN, TECRL, PDE7B, AFG1L, ZNF540, TFAP2D, GOLGA8S, TBL1XR1, ADCY9, ARVCF, SLC22A16, RUBCNL, TMEM17, KLHL25, SLITRK1, CERS6, BTBD3, CTNNBL1, FSTL4, MRPL1, ZNF404, FAM216B, LENG1, GALNT17, NARF, CAPN1, NR3C1, SRL, MIMS2, H2AC1, NR4A3, EDN3, TSPYL5, SLC38A2, GGA3, CIT, DZIP3, MCRIP2, CCIN, STAMBP, CHAC1, ETV6, FRZB, ZNF35, CCDC68, TPM4, GINS2, RXFP1, GLRX5, SOX17, HOXA1, C9orf57, DUSP19, EFNA3, RNF43, SIRT4, ZNF333, ERO1B, SCCPDH, TYW1, DNAJB12, TMEM192, SPINT4, CCNB2, SNX14, TMEM200A, SIAH3, ASB3, PPP1CB, POU5F2, ARL6IP1, RPS6KA2, CCDC110, MC5R, PTPRG, EMCN, LRRC3B, KIF5B, SCN10A, STOML1, STXBP3, UTP20, LHPP, CCDC34, MALT1, MED13, CACYBP, SIGLEC5, NEUROG2, ADGRF5, FRMD6, SERINC2, ANXA7, ADAMTS2, NOS2, ECHDC3, GNG11, TNS3, GHSR, SDCBP, MCM10, VASH1, ANPEP, MAST2, TPRG1, IL21, PRKAR2A, FGFR1OP2, SNAI2, MAP4K5, VWA3B, SERPINE3, SERTM1, SLC30A10, DERL1, SLC35A1, SREK1, HCLS1, ATF7IP, TRANK1, LHX8, CFAP74, PKP4, RILPL1, HDAC4, MYH10, SLC10A1, BICRA, EEPD1, WDR91, CERKL, KRAS, STOX2, OR52B6, ONECUT2, HERC4, FANCD2OS, ZNF584, GOLGB1, MAP9, HS3ST4, ANKRD7, KCNV1, CPM, PPP4R3A, CCNK, IMMP2L, TTYH3, RRAS, TOB1, NSD1, SF3A3, TMEM106B, HMGB1, RB1, CA1, VPS13C, RRM1, MFSD1, GPIHBP1, CCDC196, IMPG1, NKX6-1, LETM1, RANBP6, RPSA, ANKS1A, MRPL24, TBCEL, GLCE, ARID1B, TTLL5, TMEM252, BET1, MARCKS, ZNF860, MCM9, SECTM1, RNF7, POLA2, CDC42BPB, STN1, GCM1, GK2, GARIN1B, WDR87, EPHA6, MAST4, PHYHIP, JUND, DNAJC1, ZNF226, RUNX3, MEIS3, CCR2, DNMBP, CD81, ARF4, FASLG, TPX2, FBN3, COBL, ROPN1L, STXBP5L, RINT1, PNPLA3, PCDH20, TLL1, PAG1, LDB2, LARGE1, TAC1, SLAIN2, MAP1LC3C, OR10H3, ASAP1, IARS2, CCDC138, OR1D5, CHD9, ZNF648, CMTM8, CEP112, CFL2, SNX8, PPP2R2B, UBE2N, PKN2, MAP4K4, USP47, PMAIP1, PPP1R13B, MKKS, VPREB1, LSP1, PIM1, FKBP3, RBPJ, LRRC57, HIVEP2, OR13F1, WT1, AGO2, TADA1, MBNL1, TNFAIP1, HUNK, PAPOLA, NCMAP, GUCY1A2, CEP68, TFDP1, PMM2, C13orf42, NXT1, PLPP3, SELENOH, POLR2M, DENND3, ZFAT, ACP5, SRF, AKR1C2, TUBB8, TPPP3, CFAP298, AKR1C4, CDH5, CENPC, ADAM11, GATB, PRDM9, MUCL1, C1orf21, ACSL1, SPTSSA, SLC38A9, CCDC85A, RAPGEF6, SGCD, DOK5, YTHDC2, CELSR1, B4GALNT1, ILKAP, HECTD1, KNDC1, ZBED4, HDGFL1, TTC1, NUP50, PHIP, RABGGTA, AQR, HUS1, NEFL, RPL37A, PRICKLE1, GLRA3, CAVIN2, KLHL8, GOLGA1, FBXL2, COL6A3, TMC1, CNTN5, SLC45A2, ZNF75A, SP8, USP21, CRADD, TLR4, NHLRC3, GLT1D1, PHKB, WDR33, ANKRD10, SOX11, TBR1, PITX2, POMP, PRSS38, AKT3, IQSEC1, GRM7, RC3H1, H2BC6, POM121, AXIN2, RFLNA, RRAGC, OGDH, RNMT, RFC3, XIRP2, CPZ, SGO1, FANCC, SEMA7A, NELL1, GRIK2, GXYLT1, CADM1, ACADS, DGKA, MAPK1, ZNF879, HAND1, NUP35, SYNM, SF1, NUP93, CBLN2, MACROD2, SPOPL, CD19, RNF180, OPCML, PRR14L, RPL15, FAM91A1, KHDRBS3, ARHGEF40, GNPDA2, RTF2, C9orf85, SAMD9, IGFBP3, TYRP1, NDFIP2, RFXANK, PROS1, OR2AE1, ACVR2A, SLC26A7, P2RY2, CTNNB1, HDAC1, MRPL52, ITGA8, ATXN7L3B, CLDN10, TMEM141, LRRTM4, TBX21, PPP4R1, CDH8, DGKI, MYEOV, PBX1, CNTNAP5, PTCH1, PTHLH, OSBPL9, CCDC74B, GJA10, GABRA2, SLC5A12, PFKFB3, HMGN2, IGSF11, NPAS3, PPIA, SLC35G3, SLC33A2, MEP1B, GATA3, OR6B3, KMT2D, SLFN12L, PDHX, SLC66A2, PLEKHG1, OXR1, UNC5D, IRF2, HLX, ATG7, CEP57L1, TAOK2, ATXN7L1, GRB10, AZI2, BCL2L11, RGS7, P2RX7, FSCB, ADIPOR2, TAB2, CDC42EP2, ZNF43, PARP14, FAR1, ZFAND3, MAPRE3, FCHSD2, TFAP2C, MYL10, RBM5, CALML4, PUM1, MYOT, FBXL16, LOXHD1, RUNX1T1, SCAF11, VPS13A, SASH1, SAMD3, FAM180A, UNC5B, TBC1D8, HS3ST5, SDK1, PWWP3A, BRCA1, CKM, SSR1, DOCK8, ABCG1, FAM131C, IRGQ, LHX6, HSPA13, SFRP2, ERC2, YBEY, ASIP, KIF2B, LNPEP, SLC14A2, SLC25A23, NSMCE2, BTNL9, SPOCK3, SPATS2L, GFRA2, CTNNA1, TMEM182, CCDC144A, ZNF280D, NAA35, DAB2, PFDN1, IQUB, SLC9A2, FBL, ZFR2, NRXN1, CDCA7, TMC5, FAM135B, WDR72, MLXIP, SIM1, FOXL1, ALDH3B2, TACR1, MBOAT1, RNF44, CNTN4, COPS7A, PBLD, EPS8L3, ADGRA1, FBP1, SMYD2, TM2D3, TRIM29, ZNF213, PTPRK, CFAP61, DNAH5, NET1, MAN1C1, STAC, KLHL1, METAP2, CKAP2L, PDZRN3, MTHFD2L, SOX9, CBLC, FAM168B, SUCLA2, CNIH4, GOLGA4, BCAS1, RIOK2, CSGALNACT1, FAM110C, ZFP36L1, GPRIN2, DPYSL4, FHOD3, IL12RB1, PPP1R12C, OR10V1, CNOT2, ARL13B, TRAPPC8, IRX3, ADAMTS20, LAMA1, SFMBT1, KDM1B, ZNF219, ZNF638, MPV17L2, C1QL3, NAT1, TMEM94, ELL, CRLF3, HS3ST2, SMIM21, ENAH, WNK1, CDKN3, IQGAP2, RYR1, TUBE1, MPZL1, PCDH8, STXBP6, PTPRS, POP7, CASKIN2, PCDH7, PENK, TPM1, SATB1, COX17, BAZ1B, NPBWR1, ZNF287, CALY, MYLIP, DENND1A, TFB2M, ZNF627, CNTNAP2, GRIK5, NSG1, CABLES1, IGF2R, DCBLD2, ALX1, AICDA, ADAMTSL1, PHF20, RP1L1, RHOF, PLEKHD1, SHH, LYST, FCRL3, PRIM2, BRSK2, BICRAL, AGGF1, DOK3, MBP, APBB1IP, SPECC1, TSC2, RALYL, SCEL, RCAN2, PHACTR4, SEMA6D, ALDH8A1, RUVBL1, DUSP5, NUTM2G, PYDC1, PGRMC2, FBXO5, LBX1, PRR7, CSTPP1, AQP1, FXR2, USP14, DPH6, HMGXB4, QRICH1, ARHGAP18, ETV4, PLEKHA5, TMEM65, SFMBT2, MLNR, INPP5B, UMODL1, LUC7L2, TENT5A, OAZ2, METAP1, MKLN1, SEL1L3, RASGRP2, AGL, RAB28, ANKIB1, NTNG1, ADAD1, BLCAP, GAS1, WWOX, LRRC4B, DEFB112, SLC5A7, MYO18A, PLA2G2F, CDH9, CCDC85C, LMF1, PSMD3, ANXA1, ACVR1C, HAVCR2, CXCL14, PDLIM5, ZSWIM2, ACTL9, ANGPT1, KCNN2, PRMT6, ANKRD17, RUNX1, SNX22, ITFG1, EYA3, ADAMTS3, GATA6, PCGF3, CYP2A7, MYL12B, PAK1, ZNF780A, CCDC7, CUL1, GFOD2, TRPM7, KCTD16, ZMAT3, PMS1, SLC39A8, INSYN2A, HK1, BCL2, PALLD, FGFR4, CA12, TMCC1, FAM107B, NR3C2, SMIM24, NPHS2, FCRL5, AIFM2, EPSTI1, FUBP3, CTNND2, TMCC2, PLOD2, ARK2N, ZNF544, CCNP, PPARGC1B, ATF7IP2, ZNF548, ZNF91, OCLN, ARHGAP15, DIRAS2, PLA2G4A, IL10RB, TFB1M, PRAG1, TNFRSF13B, PRDM1, MYT1L, ESPL1, HECA, LRBA, ATP5F1C, ZNF626, SSH2, BAZ2B, RNASEH2B, HAUS5, ITPK1, GADD45G, UBE2L6, GBE1, SLITRK6, PHTF2, LIMCH1, FABP3, VAV3, OSMR, CACNA2D1, ZNF382, KLF13, MC4R, FRMD1, SERBP1, GSX1, ACVR1, TBC1D32, KCNAB1, KIF3B, DIP2A, CTTNBP2NL, FRMD4B, CGNL1, TPTE, FMN2, LAPTM4A, MTUS2, TXNRD2, SP6, ALDH1L2, LIAT1, DLD, CBFA2T3, TBC1D2, ZNF326, RAB38, REEP1, LIMD1, RPS29, UBE2Z, TMEM135, PRR14, DLG2, KMT2C, CCR6, OR52N1, LILRA4, ATP1A3, NALF1, PROC, CDC50B, PRPF6, PURB, DCLK1, TEX101, SPCS3, MTURN, HTR1B, ADGRF1, DPP9, COX8A, MACF1, OR4A15, EIF2AK3, EPCIP, ZBTB40, HOXB13, PTGR3, AMFR, C18orf21, SPP2, ZNF365, SLC22A2, LRSAM1, GHITM, LURAP1L, CHRM5, SLC35A4, DDX1, RUFY1, AEBP2, TGM4, PARD3B, RYR2, LELP1, WSCD2, DGKB, ZMYND8, HTR1E, ZNF506, CHSY3, LDLRAD4, GPR63, GRIA1, APP, CDKAL1, SOX12, IZUMO3, CYP24A1, MSANTD2, CDC42, ZNF808, CFAP20, EXPH5, ADCY5, GCNT4, LMNB1, SLIT2, ZNF268, ANKFN1, WIZ, MYCN, TBX18, VIRMA, CLXN, PAXBP1, HSPB8, ZNF443, MTMR2, EN1, TENT4A, OSTC, MRE11, MRC2, STX10, ZBTB46, NVL, PSMD7, CCNI, GNAQ, PTK2, EPS15L1, RNF144B, WFDC11, FAM43A, FAM124B, GTF2I, SMIM31, FAM8A1, CHRNA7, ADAM17, DLG1, MAZ, PPP2R2A, VRK2, RALY, CYP4F8, NAF1, ARHGAP20, ADCY3, LSM4, GTF2H3, ATP10B, GRB14, NDST3, TFAP2B, STAU2, ANKRD33B, TUBA3D, TNC, SEC24B, INTS10, TLE3, TP73, EVI5, LMAN1, TMTC2, GREB1L, LRP1, FAM13C, RNF13, CEMIP2, DNAJB4, RGS18, RBFOX1, ZBTB7C, DMXL2, TCF23, TALDO1, EFNB2, ACOXL, VOPP1, SLC37A1, RDH14, FLNC, KLF12, KLHL33, TULP3, PTER, MAPK8, NPY2R, ODF2, TFEC, FBXO28, MLLT1, MRTFB, C16orf82, ABCA4, SLC39A3, SPDEF, GALNT7, RGMB, AKIRIN2, ENTPD6, CA4, BAK1, GJC1, EPHX4, PEBP4, RAD51B, CCDC126, OSER1, WDHD1, LCK, RNF40, FOXK2, XYLT1, AUTS2, DYRK1A, NFIB, HSPD1, GOLGA7B, SPPL3, MARCHF8, CISD2, BMP3, TNRC6B, ANKRD40CL, DORIP1, TEX15, DYNLL2, ENPP3, SPSB1, NAMPT, DSEL, SERF2, CBLIF, MAD1L1, RAPGEF4, NUCKS1, STIMATE-MUSTN1, SPRED1, SEC22C, PAIP2B, MYO15B, SEZ6L, NTRK2, CDH6, LGR5, NIT2, MYB, TMEM117, TLX3, LUZP1, POPDC1, SOX4, CTLA4, CCDC91, APOB, ARHGEF16, LBP, THBS2, SLC22A25, KIF26A, SYNE1, ENDOD1, GRIK4, NFIC, CDH23, UBR2, PHLDB1, MED28, WDPCP, EID2, SPACA1, BRCA2, SGK1, MED1, ANK2, PDE6C, ACO1, LRRC41, RPL11, ADORA3, WARS1, YWHAQ, ZFP64, AP4E1, KLF4, EBF1, ZNF682, SMG6, CACNB2, RPRD1A, TMEM260, CEP76, TENM3, EPHA7, MBIP, SH3GL2, SH3PXD2A, DCAF1, THSD4, CSTF2T, CLEC4E, HPD, RSU1, NAB1, CREB3L1, SETBP1, N4BP3, ZC3H13, GSK3B, RETREG1, LVRN, TP53TG3, RAP1GAP, ENPP5, CLDN11, MAN1A1, KCNJ16, DUS3L, ABHD12B, C19orf67, DBX1, KAZN, SNX18, GJC3, SETX, CBLN4, MRTFA, ARIH1, HPSE2, CRTC1, KCNA4, GPSM2, TOP2B, SLMAP, LRCH1, ANXA3, SACK1B, SAXO1, HSPH1, CEACAM1, TIGD3, AOPEP, CAMSAP1, PPARGC1A, RCOR3, ADRA1B, PRP4K, NSMAF, ZBP1

Column: 13045_2023_1513_MOESM1_ESM.xlsx-Table_S6-Unnamed_3
Caption: To identify potent TET**1**  Additional file 1. Supplementary tables
Genes (31): PUM3, NPM1, SLC1A3, MYC, PDCD5, EIF2B2, WDR4, CGNL1, APBB1IP, KAZN, DAB2, SLC25A23, CD226, FAM131C, UNC5B, NSD1, RORB, FAT1, TSPYL5, FAM241A, SATB1, AFF3, FRMD4B, SDHAF3, TCF12, DDX18, CRACD, CNOT1, NDST3, CCNE1, TMTC2
